Paper: PMC12223221
Source: Rummagene, which extracts columns of genes from supplementary tables. Genes are given as human symbols even where the study used another organism, and not in the table's order.

Column: 41598_2025_Article_6714.nxml-Table_4-Gene
Genes (15): AFG2A, AIMP1, CNOT3, CRB2, FGFR3, MACF1, MYH7, PDHA1, PIDD1, PIK3R2, POGZ, PURA, RTTN, TRIM71, TUBB
